Paper: PMC10022860
Source: Rummagene, which extracts columns of genes from supplementary tables. Genes are given as human symbols even where the study used another organism, and not in the table's order.

Column: cvac022.nxml--Symbol
Caption: **Table 1**  Genes of PCR array whose expression was up- or down-regulated in hMSCs by at least two-fold following exposure of the cells to plaquePool/controlBMP2CCL11CCL13CCL18CSF3CXCL2IL1BIL4IL6IL13IL17FIL24IL27MSTNTNFSF10
Genes (15): IL27 CCL11 CSF3 IL1B IL13 IL17F CXCL2 IL24 IL6 BMP2 TNFSF10 MSTN CCL18 IL4 CCL13
